Paper: PMC4082532
Gene lists read by software from the paper's tables and supplementary files (Rummagene). Names were converted to human gene symbols, whatever the organism studied; row order is not kept.

Column: main.nxml--Transcription_factor
Caption: DLX1 and DLX2 which are activated in all interneurons downstream of early patterning genes (**Table 1**)  Transcription factors and reported functions in cortical interneuron developmentARXASCL1 (MASH1)DBX1DLX1/2DLX5/6GLI1GSX1/2HMX3 (NKX5.1)LHX6NKX2-1NKX6-2NR2F1 (COUPTFI)NR2F2 (COUPTFII)PROX1SATB1SOX6SP8ZEB2 (SIP1)
Genes (10): SP8, DBX1, SATB1, NKX6-2, ARX, LHX6, GLI1, PROX1, SOX6, NKX2-1
